Paper: PMC5226605
Source: Rummagene, which extracts columns of genes from supplementary tables. Genes are given as human symbols even where the study used another organism, and not in the table's order.

Column: oncotarget-07-50582.nxml--Gene
Caption: six and eight significant NSCLC-associated markers in the early-stage (Table 5) and advanced-stage (Table **6**)  Multivariate analysis of NSCLC-associated molecular markers based on stage-stratified subpopulations containing advanced-stage (IIIB-IV) NSCLC cases (n = 128) and all non-cancer controls (n = 310). #*DUSP6GRB2MDM2EIF2S3POLDIP2RNF4STAT2WEE1C statistic
Genes (8): DUSP6, EIF2S3, GRB2, MDM2, NF1, POLDIP2, RNF4, WEE1

Column: oncotarget-07-50582.nxml--Unnamed_0
Genes (11): CPEB4, DUSP6, EIF2S3, GRB2, MCM4, MDM2, NF1, POLDIP2, RNF4, STAT2, WEE1

Column: oncotarget-07-50582.nxml--Variable
Genes (8): DUSP6, EIF2S3, GRB2, MDM2, POLDIP2, RNF4, STAT2, WEE1
